Paper: PMC3162517
Source: Rummagene, which extracts columns of genes from supplementary tables. Genes are given as human symbols even where the study used another organism, and not in the table's order.

Column: 1471-2350-12-106.nxml--CNTNAP2
Caption: Summarized clinical details of the patients are shown in Table **6**  Clinical findings associated with defects in CNTNAP2C1C2C3C4Zweier et al., 2010 [28]C5C6C7published biallelic defectsN = 13 [24,25]published heterozygousdefectsN = 12 [1,3,7,12,21,33]
Genes (5): C6, C5, C2, C7, C3
